Paper: PMC11782998
Gene lists read by software from the paper's tables and supplementary files (Rummagene). Names were converted to human gene symbols, whatever the organism studied; row order is not kept.

Column: main.nxml-Table_2-GeneID
Genes (9): AKAP13, CDH1, PPP6R3, MTIF2, TTLL7, RNF213, MYH6, ADGRV1, CFHR2
